Source: Rummagene, which extracts columns of genes from supplementary tables. Genes are given as human symbols even where the study used another organism, and not in the table's order.

Genes (17): ACTL10, C1orf54, CDK5, CYP4F3, DIDO1, ETFDH, GABBR1, GRM5, IGFBP3, MACROD1, MAFG, MCOLN3, PARM1, SLC1A7, TNFSF10, TNIP1, ZDHHC15
Column: 41593_2022_1161_MOESM2_ESM.xlsx-Table_S3-Unnamed_336

Genes (17): AGER, CACNA2D3, DAPK1, DDX3X, ESS2, FANCB, FERMT2, HENMT1, IRF2BP2, MAOA, MPPED2, SEC31A, SLC4A10, TNFSF4, TOX4, XKR7, ZNF385C
Column: 41593_2022_1161_MOESM2_ESM.xlsx-Table_S3-Unnamed_337

Genes (16): ATG2B, DDX3X, DICER1, DNAJC28, DOCK3, GRID2, HCCS, LYL1, MAGED4B, NRXN2, SHANK3, SMARCA5, UTP25, VPS26A, ZDHHC1, ZMIZ2
Column: 41593_2022_1161_MOESM2_ESM.xlsx-Table_S3-Unnamed_338

Genes (17): AP1S2, AR, CACNA1G, DDX52, DISC1, DOCK4, FAAP20, GOLGA3, JAM3, KCNJ10, MAPK8IP3, METTL14, PTH, SCAPER, ST6GAL2, STK11IP, TUFT1
Column: 41593_2022_1161_MOESM2_ESM.xlsx-Table_S3-Unnamed_339

Genes (17): ARFGEF2, BTN3A2, C1QB, DNAH11, DOCK9, DUSP8, MYOZ2, NEB, NRIP1, PLD4, PTBP3, RASA3, SH2B1, SMC1A, STX11, TMEM26, ZNF491
Column: 41593_2022_1161_MOESM2_ESM.xlsx-Table_S3-Unnamed_340

Genes (15): ANKRD50, AP1M1, C1QC, DNAH9, GAL3ST4, HYLS1, KLF1, MYC, RDH16, RIPOR2, SFI1, SNTG1, SPATA2L, SRPX2, SRR
Column: 41593_2022_1161_MOESM2_ESM.xlsx-Table_S3-Unnamed_341

Genes (17): ADGRG6, DLC1, DNMT3A, DYRK1A, FAT4, FCGR2B, GCNA, LAMP5, LIN7A, MAP4, PBXIP1, SACS, SLC31A2, UBAP1, UBE2A, VWA7, ZNF124
Column: 41593_2022_1161_MOESM2_ESM.xlsx-Table_S3-Unnamed_342

Genes (17): AR, ARLN, ATR, BUD31, CACNB1, DTX1, DUSP9, DXO, FEZF2, GALK1, H2AC19, OSER1, PCDH10, POLR2B, ST8SIA2, UBE2E2, ZNF674
Column: 41593_2022_1161_MOESM2_ESM.xlsx-Table_S3-Unnamed_343

Genes (17): AMFR, ARPP19, BPNT2, BRWD3, CHP1, CMTM5, CYFIP1, DAG1, DCHS2, DDN, EBAG9, MPHOSPH9, MRFAP1L1, NR1I3, S1PR3, SELP, SLX4IP
Column: 41593_2022_1161_MOESM2_ESM.xlsx-Table_S3-Unnamed_344

Genes (17): BLK, CBR4, CFAP410, CUL4B, DGKZ, DNAJA4, EFR3A, EMC1, FOLR1, HELZ2, IL34, KYNU, LRRN3, OPRL1, PABIR3, VIM, ZDHHC9
Column: 41593_2022_1161_MOESM2_ESM.xlsx-Table_S3-Unnamed_345

Genes (17): AGO1, DAGLA, DYM, EPN2, FABP7, FBN1, FSTL1, GABRG3, GATD3, KTN1, MRPL58, MS4A4A, PORCN, SORBS2, SYT2, TSC1, USP35
Column: 41593_2022_1161_MOESM2_ESM.xlsx-Table_S3-Unnamed_346

Genes (16): BLNK, C1orf216, CDH5, CHD4, CHI3L1, CIB2, CNMD, DICER1, FBXL6, GPR158, GRIA3, IRF2BP1, KCNMA1, NKAP, OR5V1, TLR3
Column: 41593_2022_1161_MOESM2_ESM.xlsx-Table_S3-Unnamed_347

Genes (16): ADGRA3, DPYSL2, EHMT1, FBH1, FIBP, HSD17B10, ING1, KPNA3, LPCAT1, NDUFV1, P2RY2, RNF212, SEC22C, SMAD1, TUFT1, XPO1
Column: 41593_2022_1161_MOESM2_ESM.xlsx-Table_S3-Unnamed_348

Genes (16): ACVR2A, ATM, C6orf141, CLN3, DOLK, DPP8, FEZF2, IFITM1, MAP3K7CL, MAPK1, MCPH1, MED12, MYBL1, PDZD2, RASGRP1, ZNRF3
Column: 41593_2022_1161_MOESM2_ESM.xlsx-Table_S3-Unnamed_349

Genes (17): ATRX, BACE2, BICDL1, BTN2A1, CHD7, DLGAP1, DYRK1B, FGD3, GASK1A, MEMO1, MYL9, NDUFA1, PER1, PTPN13, TJP3, TMEM38A, ZFR
Column: 41593_2022_1161_MOESM2_ESM.xlsx-Table_S3-Unnamed_350

Genes (16): ADCY5, C2orf42, CDK10, DHX57, DIPK2A, DLGAP2, DTD2, GNAS, GRIPAP1, HOXC4, NIPBL, PNOC, SART3, SHLD2, SLC6A5, TBCEL
Column: 41593_2022_1161_MOESM2_ESM.xlsx-Table_S3-Unnamed_351

Genes (16): ADAMTS6, C3, CEP152, DLGAP3, DOCK10, GOLGA3, GRIP2, NSUN2, PNOC, RBM4B, RPL15, SYNE2, TRIM26, ULK3, XAF1, ZNF827
Column: 41593_2022_1161_MOESM2_ESM.xlsx-Table_S3-Unnamed_352

Genes (16): ADGRV1, ADM2, ARSA, BLVRA, BRICD5, C3orf18, CTSZ, DLGAP4, DLK2, F12, GLO1, SLC35F2, SPARC, TAF9, TBC1D24, UPF3B
Column: 41593_2022_1161_MOESM2_ESM.xlsx-Table_S3-Unnamed_353

Genes (16): ATG12, C3orf38, CHRDL1, CYP4F12, DLG2, DNPEP, ECHDC3, ELF2, GRM7, MTRFR, NGLY1, NIF3L1, SPRY4, WBP2NL, ZCCHC3, ZDHHC9
Column: 41593_2022_1161_MOESM2_ESM.xlsx-Table_S3-Unnamed_354

Genes (17): CBX2, CEP41, COX4I1, DCX, DLG4, GTF2IRD1, HTR1D, HUWE1, LDAF1, NECTIN3, NUDC, PHF21A, PRR11, RPE, SHROOM1, SPTSSB, VMA12
Column: 41593_2022_1161_MOESM2_ESM.xlsx-Table_S3-Unnamed_355

Genes (17): CD14, CDK16, CNNM2, DIPK2A, DLG5, DNAJA2, DUOX1, FAM111A, FARP1, FH, HIGD2A, KHK, KMT2B, MAD2L1BP, NAA35, PCDH19, RIPOR2
Column: 41593_2022_1161_MOESM2_ESM.xlsx-Table_S3-Unnamed_356

Genes (15): ACO1, CWC22, CYP1B1, DISP2, FOXL2NB, H2AC8, MAGT1, MPI, NME5, PCDHAC2, PITPNM2, RIPOR3, SRD5A1, TFDP1, YAP1
Column: 41593_2022_1161_MOESM2_ESM.xlsx-Table_S3-Unnamed_357

Genes (17): APC, ARHGAP45, BST2, C4B, CASK, DOP1A, FOXN1, IFITM3, KLF9, LTBP4, MCCC2, PDK4, RTEL1, SH3TC2, WNT10A, XAB2, ZFPM2
Column: 41593_2022_1161_MOESM2_ESM.xlsx-Table_S3-Unnamed_358

Genes (17): DOP1B, HMG20B, IKBIP, KATNB1, LGR6, MBTPS2, NMRAL1, PDHA1, POLR3A, PTPN7, SNTA1, STK10, TRAPPC11, TSC22D3, TYMS, VRK2, ZNF184
Column: 41593_2022_1161_MOESM2_ESM.xlsx-Table_S3-Unnamed_359

Genes (17): CSF2RA, DCLK1, GJC2, GLUL, IL20RB, KPNA1, NELFB, NSD1, NSDHL, OPHN1, PMVK, SPMIP2, TBC1D17, TMLHE, TNIP2, TSC22D1, ZAP70
Column: 41593_2022_1161_MOESM2_ESM.xlsx-Table_S3-Unnamed_360

Genes (17): C1GALT1, C5, DPYSL5, DUSP8, GFOD1, IER2, IQGAP3, IQSEC2, KMT2C, LIMS1, MTHFD2, NRXN2, PRR13, RABL2B, RBCK1, SHANK2, TEF
Column: 41593_2022_1161_MOESM2_ESM.xlsx-Table_S3-Unnamed_361

Genes (15): ALDH5A1, ANAPC4, ANXA1, ATXN3, BBS2, CRH, DCTN1, EVC2, GATA3, ITSN2, JARID2, PMM2, RAB40AL, RELL2, TAGAP
Column: 41593_2022_1161_MOESM2_ESM.xlsx-Table_S3-Unnamed_362

Genes (17): ALDH5A1, CDON, CINP, DNM1, IL5RA, KANK1, LTA4H, MAIP1, MAPK15, NSDHL, OTUB1, RBM10, RNASEH2B, TRAPPC13, TRIM6, UMPS, WLS
Column: 41593_2022_1161_MOESM2_ESM.xlsx-Table_S3-Unnamed_363

Genes (16): AREL1, CARS1, COL20A1, CTNNB1, DRC2, DYNC1H1, GABRD, GATA2, IGBP1, KLF4, MEDAG, NAA10, PEX19, RABGEF1, SMIM3, TMEM116
Column: 41593_2022_1161_MOESM2_ESM.xlsx-Table_S3-Unnamed_364

Genes (17): DST, ETFA, FBXO7, FLNA, H4C9, HEXD, IGSF6, LAS1L, NPEPL1, PARP12, PXDC1, RIC1, SF3A2, SLC4A4, SYNM, TAP1, ZNF713
Column: 41593_2022_1161_MOESM2_ESM.xlsx-Table_S3-Unnamed_365

Genes (16): ARL6, CAMK1G, DHX32, DSCAM, DTNA, EIF2S3, IRS2, JCAD, MTCL3, PAH, PDLIM4, PRRC2A, RTF1, SETD4, SHMT1, TRIM67
Column: 41593_2022_1161_MOESM2_ESM.xlsx-Table_S3-Unnamed_366

Genes (16): ALOX15, CBX8, COL8A2, DMWD, DNAJB2, FKBPL, FKTN, HCFC1, L3MBTL1, MTMR11, NKIRAS1, SMO, SPTAN1, TAOK2, TRAPPC14, ZNF274
Column: 41593_2022_1161_MOESM2_ESM.xlsx-Table_S3-Unnamed_367

Genes (17): ACSL1, BTNL2, CERS6, CHLSN, DNAJA2, EGR1, GASK1A, GNAO1, LPP, OVGP1, PRMT9, SYNE3, THOC2, TNRC6B, TSPAN5, WDR26, ZNF791
Column: 41593_2022_1161_MOESM2_ESM.xlsx-Table_S3-Unnamed_368

Genes (16): ATOX1, C15orf40, CLCN4, COL10A1, EIF2S3, EML2, HAPLN3, HILPDA, LCN10, MFN1, MPND, PEX13, REC8, RGL2, TMEM67, TNFRSF6B
Column: 41593_2022_1161_MOESM2_ESM.xlsx-Table_S3-Unnamed_369

Genes (17): ANXA2, ATAD2, BNIP5, ENC1, FLVCR1, GLCE, HBB, HDAC8, LARGE2, LLGL1, LPAR5, MERTK, PPDPFL, PRPF38B, SNAP91, STARD8, YAP1
Column: 41593_2022_1161_MOESM2_ESM.xlsx-Table_S3-Unnamed_370

Genes (17): ATP5MF, C8orf74, CDH15, CTDSPL, ELMO2, KIF6, LAT, LRP1, NOS3, PCBP3, PPP1R12C, RAD51C, RBFOX1, TEK, TMEM216, TYW5, ZNRF1
Column: 41593_2022_1161_MOESM2_ESM.xlsx-Table_S3-Unnamed_371

Genes (16): ARTN, C9, CD101, EPN1, ETV4, FLII, KIRREL3, LGI3, LTBP1, PKIG, RAB3GAP1, TFAP2D, THRA, YJU2B, ZC3H15, ZC4H2
Column: 41593_2022_1161_MOESM2_ESM.xlsx-Table_S3-Unnamed_372

Genes (16): ATP5MC2, CHD7, CTSK, DBT, EEF1D, EPB41L1, MADD, NUDT14, PAQR8, PTN, PTOV1, QRFPR, SPATA31F1, STXBP1, TUBGCP6, ZNF687
Column: 41593_2022_1161_MOESM2_ESM.xlsx-Table_S3-Unnamed_373

Genes (17): ADM5, CAND2, DMTN, GRIN2B, HSPA12B, IGF2BP2, INO80B, MDN1, MSANTD3, MUC6, PARP1, RIMS1, RRAS, SEMA5A, SPAG5, TEF, TRADD
Column: 41593_2022_1161_MOESM2_ESM.xlsx-Table_S3-Unnamed_374

Genes (15): AP4M1, ARHGAP33, BNIP3L, CCNL2, EHMT1, FLNA, KCNQ5, MMP8, PEX16, PRMT7, RCBTB2, RGS9, UBR1, VAX1, WFS1
Column: 41593_2022_1161_MOESM2_ESM.xlsx-Table_S3-Unnamed_375

Genes (16): ABCG8, CHRNA5, DLC1, EHMT2, FRMD7, LIMK1, NOL4, OSTM1, PLGRKT, SLC16A10, SLC8B1, SMPD4, TTK, TUBB, UTY, ZNF74
Column: 41593_2022_1161_MOESM2_ESM.xlsx-Table_S3-Unnamed_376

Genes (16): CTPS2, DERL3, DIS3L2, DLEC1, EEF1A2, GLUL, GRID2, HCCS, LEF1, MR1, MYDGF, NOTCH4, SND1, SPATA6L, SRGAP3, UFL1
Column: 41593_2022_1161_MOESM2_ESM.xlsx-Table_S3-Unnamed_377

Genes (16): AK9, BRAF, CAAP1, DZIP1, EEF2, LILRA1, LRTM2, MTMR2, NDUFV1, NUFIP2, ORC4, PDLIM1, SCAMP3, TNFRSF13C, TRAPPC11, WSCD1
Column: 41593_2022_1161_MOESM2_ESM.xlsx-Table_S3-Unnamed_378

Genes (17): AGO1, ANKRD17, COLEC11, FNDC3A, IFI16, KRAS, LAMA4, MTMR9, PDE12, RABL6, RRAS, SLC6A8, SUB1, TMEM130, TNPO1, TRAF3IP2, UBXN6
Column: 41593_2022_1161_MOESM2_ESM.xlsx-Table_S3-Unnamed_379

Genes (16): AGO2, ARFGEF3, CA12, CDH2, CHD7, COCH, DNAJC5G, FNBP1L, GABARAPL2, MAP2K1, MYB, SLA2, TAF2, THOC7, USE1, WNT10B
Column: 41593_2022_1161_MOESM2_ESM.xlsx-Table_S3-Unnamed_380

Genes (15): ASMTL, CABIN1, DPM1, E2F2, EIF4G1, KLHDC2, MAP2K2, MYH9, NAP1L1, NEDD4L, NFYA, RRN3, ST8SIA1, USP31, UTRN
Column: 41593_2022_1161_MOESM2_ESM.xlsx-Table_S3-Unnamed_381

Genes (16): AMPD3, ARL17B, CABP1, CEP290, DRD1, EIF4G2, KIAA0930, NAV2, NTHL1, PRDM1, RAB15, RAF1, SLC14A1, SNX14, SYNE1, WEE1
Column: 41593_2022_1161_MOESM2_ESM.xlsx-Table_S3-Unnamed_382

Genes (17): ARID1B, CACHD1, COX5A, ECE1, EIF4G3, GPR68, KIAA1328, MAP6D1, NCAPD2, R3HDM1, RASA1, SHOC2, TXNRD1, UBE2L6, UBQLN4, VIT, ZIC2
Column: 41593_2022_1161_MOESM2_ESM.xlsx-Table_S3-Unnamed_383

Genes (16): AMZ1, CACNA1A, CCDC125, DLAT, EXTL3, GBP5, GRIN2A, MRGPRF, MRPS27, NF1, NXPH1, PPP2R5C, PRSS56, SPN, SPRED1, WWTR1
Column: 41593_2022_1161_MOESM2_ESM.xlsx-Table_S3-Unnamed_384

Genes (17): BAG6, CABP5, CACNA1C, CBR3, CBS, CNTN6, DENND5A, FMR1, HSPB1, ISOC2, NLRX1, PROZ, SOCS6, SOS1, SPATA2L, TNRC18, XPO6
Column: 41593_2022_1161_MOESM2_ESM.xlsx-Table_S3-Unnamed_385

Genes (16): AFG3L2, CACNA1D, CCR6, COL3A1, EHMT1, EPHB6, FBXL18, GPHN, LAPTM5, LEFTY1, NPFFR2, PRIMPOL, PRKN, TBC1D24, TGFBR3, XPO7
Column: 41593_2022_1161_MOESM2_ESM.xlsx-Table_S3-Unnamed_386

Genes (16): CA8, CACNA1E, CDT1, DAGLB, ELFN2, EP300, GLS2, MAN2B1, MT1A, NANOS1, NDRG1, NFIA, NR2F1, SLC38A1, SRP14, URB1
Column: 41593_2022_1161_MOESM2_ESM.xlsx-Table_S3-Unnamed_387

Genes (17): ACE, CACNA1F, CDCA7L, CFAP36, FBXO21, FGF12, HDAC4, MED12, NSUN7, OAT, SLC2A1, SRSF10, TCAF1, TMC8, USP18, VRK3, WDR45
Column: 41593_2022_1161_MOESM2_ESM.xlsx-Table_S3-Unnamed_388

Genes (17): CACNA1G, CPNE8, CSNK1A1, FAM120A, GP6, H2AJ, KMT2D, NCK2, NUP42, OR5AC2, PARD6A, PIDD1, PON1, RPS12, SMPD1, TECPR2, ZBTB24
Column: 41593_2022_1161_MOESM2_ESM.xlsx-Table_S3-Unnamed_389

Genes (17): ALOX12B, BTN3A1, CACNA1H, CAMKK2, FBXO31, FHIP1B, HDAC10, IFITM2, KMT2B, KREMEN1, MUL1, OSBP2, PECAM1, PHF3, ROR2, SCRN1, STIL
Column: 41593_2022_1161_MOESM2_ESM.xlsx-Table_S3-Unnamed_390

Genes (17): ARID1B, CACNA1I, CCDC184, CYTH3, DRG1, F3, FAM171B, FSTL4, KAT6B, NEU1, NME8, NPRL2, PLOD3, PUS1, ROM1, SLC7A5, ZNF439
Column: 41593_2022_1161_MOESM2_ESM.xlsx-Table_S3-Unnamed_391

Genes (15): CACNA2D2, CAT, CC2D2A, CDK8, CLEC11A, CLN6, HSF4, LPCAT4, MSH5, PALLD, PPP2R1B, TOGARAM1, TRIM4, TRIM9, YAE1
Column: 41593_2022_1161_MOESM2_ESM.xlsx-Table_S3-Unnamed_392

Genes (16): ACSM3, ARMC9, CACNA2D3, CCBE1, CHD7, CHRNB2, DGAT2, GLI3, ITGB5, NKX2-1, PRCP, SAP30L, SLC6A20, SRSF6, UBE2V1, VCAN
Column: 41593_2022_1161_MOESM2_ESM.xlsx-Table_S3-Unnamed_393

Genes (16): ABCA13, BRINP2, CACNB1, CYB5R3, DYRK1A, LY96, PLAAT5, PTK7, QTGAL, RNF125, SCN8A, SETD1A, SNRPB, TNFRSF11B, USP16, VENTX
Column: 41593_2022_1161_MOESM2_ESM.xlsx-Table_S3-Unnamed_394

Genes (16): BIRC3, BRD8, CADM1, CD68, HK2, HOXA1, IFIT2, MED17, NCOA5, NHP2, PDCD2, POM121C, RFX2, RIPOR1, SND1, ZNF641
Column: 41593_2022_1161_MOESM2_ESM.xlsx-Table_S3-Unnamed_395

Genes (16): BTN3A3, CADM2, CD40LG, ELOB, FAM91A1, FGD4, GCLC, GON4L, HK2, IFIH1, LIG4, MED23, RIMOC1, ROS1, RUNDC3B, TUBA1C
Column: 41593_2022_1161_MOESM2_ESM.xlsx-Table_S3-Unnamed_396

Genes (16): AKAP9, C4A, CADM3, CCND2, DUSP5, ERBB4, FSCN1, GPBAR1, JKAMP, PALB2, PSMD10, RPL15, SCARB2, SETBP1, SLC19A3, ZNF483
Column: 41593_2022_1161_MOESM2_ESM.xlsx-Table_S3-Unnamed_397

Genes (14): AFF2, CADPS, CLEC16A, CYP2D7, FASN, GRIN2B, MAP3K6, PEX1, SEMA4G, SEMA7A, SIGMAR1, SMARCD2, SOD2, TCF4
Column: 41593_2022_1161_MOESM2_ESM.xlsx-Table_S3-Unnamed_398

Genes (16): ARHGEF6, CADPS2, CROT, FOXK2, GNB2, GTF2IRD1, IPO13, NKX2-1, PTPRD, SLC17A3, SLC35A3, TCF7L2, TNFRSF12A, TRIM32, ZFAND6, ZNF69
Column: 41593_2022_1161_MOESM2_ESM.xlsx-Table_S3-Unnamed_399

Genes (15): ABCC10, BCL11A, CALB2, CHML, CYC1, DLG3, FOXO3, GRP, MUC17, PLPPR1, SLC22A9, SVIL, TIMM8A, TUT1, YY1
Column: 41593_2022_1161_MOESM2_ESM.xlsx-Table_S3-Unnamed_400

Genes (16): CALCA, CLSTN1, GNAS, HDAC1, HS3ST5, ISCA1, NCS1, PARP14, RELN, SFI1, SLC26A5, TJAP1, TUBB3, UCP3, XK, ZNF711
Column: 41593_2022_1161_MOESM2_ESM.xlsx-Table_S3-Unnamed_401

Genes (15): CALY, CD33, DPH1, EMC1, FHOD1, FRY, GNS, MAGEE2, NLGN1, PEAR1, PIBF1, PRUNE1, SAMTOR, SLC16A7, SLC30A5
Column: 41593_2022_1161_MOESM2_ESM.xlsx-Table_S3-Unnamed_402

Genes (15): BCORL1, CAMK1G, CLEC14A, CNTRL, DBF4B, DYNC2I1, EBF1, GABBR1, PHF8, PSMA5, PTPRA, SLC13A1, SLC6A1, TMED2, UBASH3A
Column: 41593_2022_1161_MOESM2_ESM.xlsx-Table_S3-Unnamed_403

Genes (15): CAMK2G, CDH13, DDX17, DNMT3A, GABBR2, GBP2, LRRK1, PFKL, RAE1, RHOC, SLC6A13, SND1, SRPK1, WWOX, ZFP69
Column: 41593_2022_1161_MOESM2_ESM.xlsx-Table_S3-Unnamed_404

Genes (14): ARX, CAMK2N2, CCDC136, CD248, CTSO, EMP1, FERMT2, GTF3C1, L1CAM, MON2, RAB11FIP1, SLFN5, TFAP2B, VIL1
Column: 41593_2022_1161_MOESM2_ESM.xlsx-Table_S3-Unnamed_405

Genes (15): CAMP, CCNI, DDX60L, EDNRA, FECH, FSCN1, GTF3C2, HGSNAT, KCNJ15, RBM28, SERPING1, SLC6A8, SMC3, TAS2R3, TSPAN18
Column: 41593_2022_1161_MOESM2_ESM.xlsx-Table_S3-Unnamed_406

Genes (15): ARHGAP35, CAPN10, CLCN1, CTSE, CTSF, DAGLA, EVL, FAM131B, LRRN1, PHGDH, PSMB2, RASSF8, SNAPC5, TRIO, ZBTB33
Column: 41593_2022_1161_MOESM2_ESM.xlsx-Table_S3-Unnamed_407

Genes (14): ANKS6, AP3S1, ATXN3L, CARHSP1, DKC1, DNAH2, GHR, GRIN1, PCDH15, PEX26, SCCPDH, SLC4A1, SNRK, TMCC2
Column: 41593_2022_1161_MOESM2_ESM.xlsx-Table_S3-Unnamed_408

Genes (14): CYREN, DICER1, GRIN2A, KATNB1, LYRM4, MTF1, NAXD, NOS3, PLAA, POLDIP2, PSEN1, RNF217, SLC16A2, SORCS1
Column: 41593_2022_1161_MOESM2_ESM.xlsx-Table_S3-Unnamed_409

Genes (15): ALDH5A1, ATP1A1, BLVRB, CARM1, CNTNAP5, CYTL1, GEMIN7, GRIN2B, KMT2C, LAMP5, LIN7A, LRP2, NAA50, PRPF19, SPAG17
Column: 41593_2022_1161_MOESM2_ESM.xlsx-Table_S3-Unnamed_410

Genes (15): ANK3, CARTPT, CSN1S1, DDX49, DNAJB9, ERCC2, GRIK3, GRM8, HAP1, KDM1A, PEX7, SRGAP3, TNKS, TOR1B, ZNF875
Column: 41593_2022_1161_MOESM2_ESM.xlsx-Table_S3-Unnamed_411

Genes (15): AMOT, AQP2, ARMC8, CASK, CD99, CXCL9, DSC2, ESAM, GPR82, GRIK5, HFE, NDUFS4, SREBF2, SUPT16H, XKR6
Column: 41593_2022_1161_MOESM2_ESM.xlsx-Table_S3-Unnamed_412

Genes (14): ARPP19, CASP1, CASP3, COL4A1, DGUOK, GIMAP8, GRM4, KMT5B, MFNG, NECTIN3, RAB3IL1, RALGDS, TPRG1, XPO7
Column: 41593_2022_1161_MOESM2_ESM.xlsx-Table_S3-Unnamed_413

Genes (14): CAMTA1, CASP7, COA3, FHIP2B, GRM5, POMT1, PPIP5K2, ROBO1, SH3BGRL2, SMOX, STX7, SV2B, VTA1, XPO6
Column: 41593_2022_1161_MOESM2_ESM.xlsx-Table_S3-Unnamed_414

Genes (15): AKR7A2, ARMCX2, CBLN2, FABP5, GLUL, IRF3, LARP7, NRXN3, NTN4, PPIE, PTAR1, PTK2B, RHCG, TAS2R3, TATDN2
Column: 41593_2022_1161_MOESM2_ESM.xlsx-Table_S3-Unnamed_415

Genes (15): BTN2A2, CBLN4, DPYSL3, ESCO2, GLB1, GPAM, KLHL17, KLHL29, LMTK3, STEAP4, TCF7L1, TMEM59L, TYRP1, WSB2, ZNF134
Column: 41593_2022_1161_MOESM2_ESM.xlsx-Table_S3-Unnamed_416

Genes (15): AFP, ARX, CBS, CCL3, FIBP, GSK3B, HTR2C, KIF13B, LRPPRC, MLF1, SCRT1, SH2D7, SRSF10, STX1A, TECTA
Column: 41593_2022_1161_MOESM2_ESM.xlsx-Table_S3-Unnamed_417

Genes (15): CAP1, CBX4, CEP63, GLS2, GPM6A, GZMB, IL13RA2, PTGER2, RNF8, TET1, TEX15, TMEM50A, TWF2, TXK, UCP2
Column: 41593_2022_1161_MOESM2_ESM.xlsx-Table_S3-Unnamed_418

Genes (15): CHMP2A, CPT1C, DPP7, EEF1B2, EMC4, GBF1, IARS2, IRS2, KYAT3, POFUT1, RAB31, TOP1, TRPC3, WRN, ZSWIM8
Column: 41593_2022_1161_MOESM2_ESM.xlsx-Table_S3-Unnamed_419

Genes (15): ANK1, CCDC102B, CHI3L2, CXorf65, EPS15, FAM217B, FYB1, GAS7, HOXC13, JARID2, MMP28, PGAP6, PLSCR4, RUBCN, TFIP11
Column: 41593_2022_1161_MOESM2_ESM.xlsx-Table_S3-Unnamed_420

Genes (14): AP3B2, CCDC136, DHFR, ENO1, FLII, GNAO1, KCNH7, MSN, MSX1, PRKAR1B, RASSF1, SEC14L1, TPK1, TTPA
Column: 41593_2022_1161_MOESM2_ESM.xlsx-Table_S3-Unnamed_421

Genes (14): AGER, BCAT1, CA2, CCDC14, CD84, CYP26B1, DIPK2B, F8A1, FBXO11, GNAL, TROAP, TUBGCP4, XKR9, XRN1
Column: 41593_2022_1161_MOESM2_ESM.xlsx-Table_S3-Unnamed_422

Genes (14): ANXA7, CACNA1G, CCDC148, DNAAF5, FZD6, GCSH, GNAZ, LILRB2, MTMR3, MYO19, PI15, PPP1R3F, PTPN18, TRPM7
Column: 41593_2022_1161_MOESM2_ESM.xlsx-Table_S3-Unnamed_423

Genes (15): ARRDC3, CCDC18, DLG2, DPY19L1, FABP4, FGD6, FOXN2, GNB1, LRRTM3, LZTR1, RAD51, SDC4, SFSWAP, TENT4A, TRRAP
Column: 41593_2022_1161_MOESM2_ESM.xlsx-Table_S3-Unnamed_424

Genes (15): ARHGEF28, CCDC25, FOXJ1, GALC, HSP90AB1, IFT122, KARS1, PTGDR2, RABGGTB, TBCD, TPGS2, TRIM31, TUBGCP5, VIRMA, ZNF230
Column: 41593_2022_1161_MOESM2_ESM.xlsx-Table_S3-Unnamed_425

Genes (15): BACE2, BAG1, CCDC34, HERC1, ITFG1, RNASEH2B, RUNX1, SDHAF1, SMARCD2, SPTSSA, TACC3, TAF7, TRIM14, USP46, YWHAZ
Column: 41593_2022_1161_MOESM2_ESM.xlsx-Table_S3-Unnamed_426

Genes (15): ABCE1, ACOX1, AP2S1, AS3MT, ASPN, CCDC50, DRC4, DYNC1LI2, EIF2S1, FXYD3, HERC2, PLCB3, POLR2J2, TRHR, WDR4
Column: 41593_2022_1161_MOESM2_ESM.xlsx-Table_S3-Unnamed_427

Genes (14): ARX, CACNA1A, CCDC57, CDKN1A, DEK, DLC1, FBLN2, HNRNPUL1, HVCN1, KIRREL3, RO60, SLC2A12, SQLE, ZNF213
Column: 41593_2022_1161_MOESM2_ESM.xlsx-Table_S3-Unnamed_428

Genes (14): ASAP1, ASCC2, CACNB4, CAPN2, CCDC63, CDH15, CEACAM1, DRD5, FANCA, HK1, RNASEH2B, RNASEL, SELP, ZNF335
Column: 41593_2022_1161_MOESM2_ESM.xlsx-Table_S3-Unnamed_429

Genes (14): ATP1B1, BICDL1, CSNK2B, DNASE2, HDLBP, HLA-A, IREB2, OXSR1, PUF60, RAC3, SCPEP1, ST6GALNAC2, TRAF5, ZFP69
Column: 41593_2022_1161_MOESM2_ESM.xlsx-Table_S3-Unnamed_430

Genes (13): ACACB, CCDC69, DHCR24, EDNRA, EPPK1, H3-7, HDAC4, KIF3C, MTMR11, NCKAP1L, NFIB, RUSF1, THOC3
Column: 41593_2022_1161_MOESM2_ESM.xlsx-Table_S3-Unnamed_431

Genes (13): ANK2, ARL6IP5, BGN, BRD1, CD38, E2F2, HDAC5, MCUR1, RBP4, SEC14L5, TONSL, ZBTB16, ZNF516
Column: 41593_2022_1161_MOESM2_ESM.xlsx-Table_S3-Unnamed_432

Genes (13): ANO5, CCDC90B, CRISPLD2, DNAJC19, FGFR1, GFAP, HIPK1, MIF, MYDGF, RANBP6, SLC39A8, VASH1, ZFR
Column: 41593_2022_1161_MOESM2_ESM.xlsx-Table_S3-Unnamed_433

Genes (14): ACAT2, AFF4, ATP10D, CCDC92, DGKE, GLUL, HAUS6, HESX1, HIPK2, LRRC37A3, PSMB9, RASGEF1B, SCN2A, SNX22
Column: 41593_2022_1161_MOESM2_ESM.xlsx-Table_S3-Unnamed_434

Genes (14): ACO1, ALS2CL, ATP1B1, CAB39, CCDC93, HIPK3, INKA2, LGALS2, MAP2K1, PHIP, PLG, POLL, PRKX, PTPN6
Column: 41593_2022_1161_MOESM2_ESM.xlsx-Table_S3-Unnamed_435

Genes (15): BCL11A, CCL17, FTSJ1, HCFC1, KIF5A, L1CAM, PAX5, PLAAT4, PPM1K, PRAM1, UCKL1, VPS39, ZFP36L2, ZNF14, ZNF629
Column: 41593_2022_1161_MOESM2_ESM.xlsx-Table_S3-Unnamed_436

Genes (14): CACNA2D3, CARM1, CCL2, ETV4, HIVEP1, IL2RA, KLHL14, LTA4H, PRUNE2, PSMF1, SRRM2, STON2, TBCE, UROD
Column: 41593_2022_1161_MOESM2_ESM.xlsx-Table_S3-Unnamed_437

Genes (15): ABHD8, CASP7, CBX4, CCL20, EHD3, HIVEP2, HLF, LGALS3, MLX, RAB39B, RCL1, RREB1, SLC25A22, VPS13A, ZNF425
Column: 41593_2022_1161_MOESM2_ESM.xlsx-Table_S3-Unnamed_438

Genes (14): APLF, BRD3, CCL22, COL15A1, CSTF2T, DNAI2, FLNB, GABRG1, GAS2L1, HIVEP3, ITPKB, MYH7, NRXN1, TMTC4
Column: 41593_2022_1161_MOESM2_ESM.xlsx-Table_S3-Unnamed_439

Genes (14): ATG5, CCL25, CTTNBP2, DDX56, DPP6, FBN2, FEZ1, FICD, FSD1L, GP1BA, HTT, NGFR, SOX3, VASH1
Column: 41593_2022_1161_MOESM2_ESM.xlsx-Table_S3-Unnamed_440

Genes (13): ACTL7B, ALMS1, CCL28, CLPB, DIP2A, GPR65, HCN2, MINK1, PPP1R12B, STN1, THEM6, TIMM8A, TSPAN5
Column: 41593_2022_1161_MOESM2_ESM.xlsx-Table_S3-Unnamed_441

Genes (14): ABLIM2, APOE, CCNB1IP1, DCAF17, DIP2C, DUSP14, FBLN7, MICU1, PLCH2, PSD4, PTPN3, SIX1, ZNF160, ZNF804A
Column: 41593_2022_1161_MOESM2_ESM.xlsx-Table_S3-Unnamed_442

Genes (15): AFF1, ANGPTL2, BMERB1, C19orf38, CARNS1, CCND2, COA8, COL27A1, DLL1, FCER2, MTRR, PPARG, PPFIBP1, SRCIN1, WASHC5
Column: 41593_2022_1161_MOESM2_ESM.xlsx-Table_S3-Unnamed_443

Genes (15): ALG13, ARHGEF15, ATP9A, CCNJ, CD200, CLDN19, DST, LCK, MCRS1, PDE4DIP, PHF19, RAB40C, RALGDS, UBA7, WDR25
Column: 41593_2022_1161_MOESM2_ESM.xlsx-Table_S3-Unnamed_444

Genes (14): ALG13, BLVRA, CCNL1, ECM2, FAM124B, GPR6, IDS, IER3IP1, LHX6, SERTAD2, ST8SIA1, STX1A, TXLNG, ZNF185
Column: 41593_2022_1161_MOESM2_ESM.xlsx-Table_S3-Unnamed_445

Genes (15): ALG13, CACNA1D, CCPG1, DEPDC7, EFCAB5, IGSF9B, NFATC1, NRN1, PHLDA1, PPM1F, REXO2, SOD3, SPG11, SPOUT1, TIMM8A
Column: 41593_2022_1161_MOESM2_ESM.xlsx-Table_S3-Unnamed_446

Genes (15): ACADM, ARFGEF2, BEND2, BTN3A1, CCR1, DNA2, FAM91A1, IPO13, NELL2, P2RY13, PGRMC1, POMT1, PRICKLE1, SNX25, TTC8
Column: 41593_2022_1161_MOESM2_ESM.xlsx-Table_S3-Unnamed_447

Genes (15): AKR1C2, CCT8, EGFL7, FLG, FOXK2, GNG10, GPR42, INPP5D, IPO4, LAMA2, NFATC1, PLLP, PPP1R3B, SESN1, TMEM63A
Column: 41593_2022_1161_MOESM2_ESM.xlsx-Table_S3-Unnamed_448

Genes (15): ABCC10, ACVR1, CCDC6, CD14, DYRK1A, G6PC1, GALNT18, IPO5, LTBP3, MAMDC4, MGARP, MITD1, NDE1, PLP1, STOM
Column: 41593_2022_1161_MOESM2_ESM.xlsx-Table_S3-Unnamed_449

Genes (14): ASIC3, CD151, CD300A, CDH8, DDX28, EXD3, GIMAP8, HSF4, ITPR1, KMT5B, PTS, TGIF1, TMEM179, ZNF24
Column: 41593_2022_1161_MOESM2_ESM.xlsx-Table_S3-Unnamed_450

Genes (13): ARRDC1, CD160, FANCA, GLTP, HBA2, HNRNPA3, INPP4A, KDM6B, KLF8, PLEKHO1, RNF40, TOP2B, ULK1
Column: 41593_2022_1161_MOESM2_ESM.xlsx-Table_S3-Unnamed_451

Genes (13): AIM2, ANKRD42, CD163L1, GNG4, IRS2, ITGB6, KIAA0232, PPFIBP1, RAB6B, SOSTDC1, TP53INP1, USP9X, ZMYND11
Column: 41593_2022_1161_MOESM2_ESM.xlsx-Table_S3-Unnamed_452

Genes (14): ACVR1, ARAP1, ASL, CD24, INTS1, LMTK3, NEFL, PARD3, PGK1, PNO1, SERPINB8, USP11, USP9X, ZEB1
Column: 41593_2022_1161_MOESM2_ESM.xlsx-Table_S3-Unnamed_453

Genes (14): CD247, CLCN4, EPC1, HPD, ITSN1, KCNJ15, KRAS, LDLR, LRP2, NDUFS7, POMT1, ROCK1, USP7, ZSCAN1
Column: 41593_2022_1161_MOESM2_ESM.xlsx-Table_S3-Unnamed_454

Genes (15): ANKS3, CACNA1D, CD300LG, CETP, GPD2, IGHMBP2, JPH3, MAPK8, MED13L, SCIMP, SEC61G, SLC6A17, SSBP2, STK17B, TRAIP
Column: 41593_2022_1161_MOESM2_ESM.xlsx-Table_S3-Unnamed_455

Genes (15): AKAP11, C1S, CD38, DNMT3B, FAM161A, GRIK2, HCN1, JPH4, KLHL15, MFRP, PSAP, PYROXD2, RIN1, TDG, ZNF469
Column: 41593_2022_1161_MOESM2_ESM.xlsx-Table_S3-Unnamed_456

Genes (15): C1GALT1C1, CD44, DAAM1, FMR1, FUT1, GABRB3, HSPA9, KALRN, KMT2E, LIPK, PSMG3, TBL1XR1, TCF4, TTC22, ZNF692
Column: 41593_2022_1161_MOESM2_ESM.xlsx-Table_S3-Unnamed_457

Genes (15): AGPAT2, ANKRD22, CD52, FNTB, GPR183, KLHL22, MTHFS, PLCH1, PROCA1, RPL10, SF3B3, SMC3, STRADA, TBC1D14, TSPAN9
Column: 41593_2022_1161_MOESM2_ESM.xlsx-Table_S3-Unnamed_458

Genes (13): ACTA2, ADCK2, BMERB1, BZW1, C1orf216, CD69, DKK3, GJC2, KIF5C, KNDC1, NCKAP1, TM4SF1, TSHZ3
Column: 41593_2022_1161_MOESM2_ESM.xlsx-Table_S3-Unnamed_459

Genes (14): APOE, ARID1B, CD72, CLU, EFCAB14, KIF1A, MYOF, NFIA, PHYHD1, POR, RORA, SMOC1, SZT2, TRIM3
Column: 41593_2022_1161_MOESM2_ESM.xlsx-Table_S3-Unnamed_460

Genes (15): CD74, DCTN5, GDI1, GPR50, INF2, KIF1B, LTBR, NR3C2, NSA2, PEPD, RHBDL1, STAT5B, STRN, TM9SF3, TRABD2A
Column: 41593_2022_1161_MOESM2_ESM.xlsx-Table_S3-Unnamed_461

Genes (13): ACVR1, ATAT1, CD8A, CHPF, DNA2, EYA2, FHL2, KIF21A, NRXN1, OSBPL11, POLL, PPP2CA, SETD3
Column: 41593_2022_1161_MOESM2_ESM.xlsx-Table_S3-Unnamed_462

Genes (12): CD9, DNASE1L3, IL33R, KIF21B, LRP2, NUAK1, PDCD11, PIK3R2, RNF114, SNX3, TBL1X, ZNF624
Column: 41593_2022_1161_MOESM2_ESM.xlsx-Table_S3-Unnamed_463

Genes (15): ACSL5, CD96, CRYGS, CTBS, ELP4, IDS, IFI16, ITGA2B, KIF3C, NEUROD1, SCMH1, TM4SF19, TMEM38A, VRK2, ZNF526
Column: 41593_2022_1161_MOESM2_ESM.xlsx-Table_S3-Unnamed_464

Genes (14): CD300C, CD99, EPM2A, ESCO2, FBXW7, FHIP2A, GPR155, IFT20, KCNK2, KIF5A, LAMP2, NAP1L4, PAX5, TTC8
Column: 41593_2022_1161_MOESM2_ESM.xlsx-Table_S3-Unnamed_465

Genes (15): ATAD3A, CCBE1, CDC14B, CIMAP3, CNTN5, CPD, CPSF1, CUZD1, FANCM, GZMA, KIF5C, PCDHA13, PIK3R1, SELENBP1, TRADD
Column: 41593_2022_1161_MOESM2_ESM.xlsx-Table_S3-Unnamed_466

Genes (15): ADCY9, ANO10, CDC25A, DBR1, HTR1E, KIFC2, MPDZ, MUC6, PCOLCE, PPP1R13B, RAPSN, RLF, SLC35A2, TBCCD1, TMEM176B
Column: 41593_2022_1161_MOESM2_ESM.xlsx-Table_S3-Unnamed_467

Genes (15): ADORA3, CD300LF, CD8A, CDC25B, CDH1, IFI6, KLC1, MAGEL2, MAN1C1, MAP7, MED12L, PDE3B, PHF2, POGZ, SPG7
Column: 41593_2022_1161_MOESM2_ESM.xlsx-Table_S3-Unnamed_468

Genes (15): ADGRL1, AMMECR1, ARF3, CD34, CDC40, CHST2, GNPDA2, HCAR3, HDAC6, IGSF22, KDM3A, RABGGTA, SFXN3, TUBA1A, YPEL5
Column: 41593_2022_1161_MOESM2_ESM.xlsx-Table_S3-Unnamed_469

Genes (13): ADGRL3, ADSL, CDC42BPB, COQ7, FGFR1, H2AC11, KIF18A, NFIA, NT5DC3, RAD21L1, SERPINB1, USP46, USP8
Column: 41593_2022_1161_MOESM2_ESM.xlsx-Table_S3-Unnamed_470

Genes (15): ACCSL, CDCA7L, COG1, FGL2, GABRA1, GAN, GNB1, HAAO, LMTK2, MYBPC3, PPP1R13B, RIMS1, TFRC, TUBA3D, ZCCHC10
Column: 41593_2022_1161_MOESM2_ESM.xlsx-Table_S3-Unnamed_471

Genes (15): ABHD4, CD200, CDH10, CLC, CLIC5, CTPS2, DPM2, GNAS, GTF2I, HEXIM2, JAKMIP1, LMTK3, LRP4, OGDHL, PARN
Column: 41593_2022_1161_MOESM2_ESM.xlsx-Table_S3-Unnamed_472

Genes (15): CDH11, DTX4, ELOVL4, FLRT1, KNG1, LLGL1, PLCD1, PTPRJ, RCN2, SCUBE2, TMEM52B, TOX3, TUSC3, USP25, ZDHHC3
Column: 41593_2022_1161_MOESM2_ESM.xlsx-Table_S3-Unnamed_473

Genes (15): CDH12, CRTAP, GFAP, GFRA2, GNB5, JAM3, KIAA1549, LINGO1, MXRA8, NDST1, PLCB2, PZP, RAP2C, SLC25A39, SMTNL1
Column: 41593_2022_1161_MOESM2_ESM.xlsx-Table_S3-Unnamed_474

Genes (12): CDH17, DEAF1, DENND2B, FMN2, HIPK2, KIAA0040, LRRC41, RERE, SATB2, SPATA13, SPOP, ZDHHC5
Column: 41593_2022_1161_MOESM2_ESM.xlsx-Table_S3-Unnamed_475

Genes (14): ATP9B, CDH22, FAABTP, FADS2, KIAA0319, LRRC4B, MAFF, SLC9D1, SMOC1, SUCNR1, TBC1D23, TSLIG1, TUBB, TYMS
Column: 41593_2022_1161_MOESM2_ESM.xlsx-Table_S3-Unnamed_476

Genes (14): ATG5, CARD11, CDH5, GNPTAB, ITPR1, PPP1R37, ST6GALNAC4, SYVN1, TAMALIN, THSD7A, TLDC2, TSPAN4, ZC4H2, ZNF397
Column: 41593_2022_1161_MOESM2_ESM.xlsx-Table_S3-Unnamed_477

Genes (14): ADCK1, BASP1, CDH6, CIC, CLN6, DUSP26, FRRS1, KDM2B, KPNA3, LRRC7, MMP17, SLC9A6, SPDYC, TRIM17
Column: 41593_2022_1161_MOESM2_ESM.xlsx-Table_S3-Unnamed_478

Genes (15): AHCTF1, CDH8, HEY1, LAIR1, LRRC8B, MNAT1, NOTCH4, PANX2, PCNX3, ROCK2, SHANK3, SLC36A1, TNIP2, TRIP12, VARS1
Column: 41593_2022_1161_MOESM2_ESM.xlsx-Table_S3-Unnamed_479

Genes (14): BCLAF1, C17orf75, CDH9, FGD2, FOXP1, GNAS, INKA2, LENG8, LRRN2, MGAT1, NUMA1, PCDH17, PDHA1, RO60
Column: 41593_2022_1161_MOESM2_ESM.xlsx-Table_S3-Unnamed_480

Genes (14): ALS2, ARAP1, ATG4D, CDHR5, DYNLT1, E4F1, ESPL1, HPS1, LARS2, MKRN2, PEX7, PTK2B, PTPN7, UBN2
Column: 41593_2022_1161_MOESM2_ESM.xlsx-Table_S3-Unnamed_481

Genes (14): CDK14, CHSY1, DGCR6, ERCC6, FCHO1, GDPD5, HGS, LARGE1, LHPP, MED17, PKD2, SHOC2, SRBD1, UNC80
Column: 41593_2022_1161_MOESM2_ESM.xlsx-Table_S3-Unnamed_482

Genes (15): ARF4, CACNA1G, CAPN5, CD99L2, CDK5R1, ELK1, FPR2, LPIN2, MED1, NDUFS1, NUFIP2, PARD3, SHH, STAMBPL1, VCP
Column: 41593_2022_1161_MOESM2_ESM.xlsx-Table_S3-Unnamed_483

Genes (15): ADORA2B, ARX, BRCA2, CDKL5, CLNS1A, GLB1L2, KCNK1, LHFPL4, MEIS2, PRLR, QNG1, SARS2, WDFY3, WDR47, ZDHHC6
Column: 41593_2022_1161_MOESM2_ESM.xlsx-Table_S3-Unnamed_484

Genes (15): BCR, CDKN1A, DDR2, DLG2, ETAA1, GPR183, LRP3, MZB1, RPS6KB1, SLC10A3, TMEM67, TMSB10, TNXB, VWF, ZFYVE26
Column: 41593_2022_1161_MOESM2_ESM.xlsx-Table_S3-Unnamed_485

Genes (14): ADRA2B, ALOX12, ANP32E, CDKN2C, CNPPD1, HBQ1, LRP8, MAML2, MED18, MNT, SOD2, SYT12, WASHC5, ZMYND11
Column: 41593_2022_1161_MOESM2_ESM.xlsx-Table_S3-Unnamed_486

Genes (15): ALDOB, BOLA3, CA5B, CARMIL1, CDON, CEP164, CHD1, FST, IFI16, IRF2BPL, LRP1, SYT11, UGT8, WWC3, ZNF594
Column: 41593_2022_1161_MOESM2_ESM.xlsx-Table_S3-Unnamed_487

Paper: PMC9630117 (part 4 of 13)
